Paper: PMC10746608 (part 9 of 37)
Source: Rummagene, which extracts columns of genes from supplementary tables. Genes are given as human symbols even where the study used another organism, and not in the table's order.

Column: 427_2023_709_MOESM4_ESM.xlsx-KLF4_Targets_Enrichment-Unnamed_196
Caption: goal, we first performed enrichment analyses on the lists of the known targets of **4**  Supplemental data file 4. GO analyses of TFs KLF4, MITF, NR3C1, and SOX2. (XLSX 2673 kb)
Genes (20): ALS2, AP2M1, APOA1, CACNB1, CDK2, CNIH3, DARS1, FOXO3, ITGA5, KAT6A, KLF11, MYH9, NUP50, PALB2, RAB10, RHEB, RIPK1, TKFC, USP3, UTP15

Column: 427_2023_709_MOESM4_ESM.xlsx-KLF4_Targets_Enrichment-Unnamed_197
Caption: goal, we first performed enrichment analyses on the lists of the known targets of **4**  Supplemental data file 4. GO analyses of TFs KLF4, MITF, NR3C1, and SOX2. (XLSX 2673 kb)
Genes (20): BIRC5, CDK2, DOK4, DSG2, G6PC3, GFOD1, GTF2A1, HSP90AA1, HSPA8, KRABD3, MAFK, MAP2K7, NUP133, RAB12, RAB5A, RPL13A, SRSF3, TLE4, TPR, USP2

Column: 427_2023_709_MOESM4_ESM.xlsx-KLF4_Targets_Enrichment-Unnamed_198
Caption: goal, we first performed enrichment analyses on the lists of the known targets of **4**  Supplemental data file 4. GO analyses of TFs KLF4, MITF, NR3C1, and SOX2. (XLSX 2673 kb)
Genes (19): ADSL, ALG14, ANAPC5, AP1M1, BIRC5, CDK5, CHMP7, COL4A2, HDAC5, MAFK, NCBP2, NDRG1, NFE2L2, PDE5A, PMVK, POU2F1, RNF185, USP8, VPS37A

Column: 427_2023_709_MOESM4_ESM.xlsx-KLF4_Targets_Enrichment-Unnamed_199
Caption: goal, we first performed enrichment analyses on the lists of the known targets of **4**  Supplemental data file 4. GO analyses of TFs KLF4, MITF, NR3C1, and SOX2. (XLSX 2673 kb)
Genes (18): BUD31, CDK4, COL4A1, COX20, ESD, FBXO15, ITGB3BP, KLF13, MYH9, NFE2L2, RPS3A, SMAD3, SMARCD1, SOCS3, SOS1, TLE2, UVRAG, ZNF799

Column: 427_2023_709_MOESM4_ESM.xlsx-KLF4_Targets_Enrichment-Unnamed_200
Caption: goal, we first performed enrichment analyses on the lists of the known targets of **4**  Supplemental data file 4. GO analyses of TFs KLF4, MITF, NR3C1, and SOX2. (XLSX 2673 kb)
Genes (19): CCNB1, CDK2, COX20, CPSF1, DOCK1, DSG2, FBXW2, GPX4, GSK3B, KDSR, MCPH1, PRKAA1, RPL13A, SRSF5, TBL1XR1, TGFB1, TLE1, VPS37B, WRAP53

Column: 427_2023_709_MOESM4_ESM.xlsx-KLF4_Targets_Enrichment-Unnamed_201
Caption: goal, we first performed enrichment analyses on the lists of the known targets of **4**  Supplemental data file 4. GO analyses of TFs KLF4, MITF, NR3C1, and SOX2. (XLSX 2673 kb)
Genes (19): BCL2L11, CSPG5, FUS, GSK3B, GTF2A2, HSP90AB1, ITGB3BP, KCTD7, NADK, PDE5A, PKP2, RAB1A, RANGAP1, RPS3A, SRSF7, ST6GALNAC2, SYT1, TPM4, VPS13A

Column: 427_2023_709_MOESM4_ESM.xlsx-KLF4_Targets_Enrichment-Unnamed_202
Caption: goal, we first performed enrichment analyses on the lists of the known targets of **4**  Supplemental data file 4. GO analyses of TFs KLF4, MITF, NR3C1, and SOX2. (XLSX 2673 kb)
Genes (19): ANAPC2, ARHGEF18, CBX1, CBX3, CHD9, DCTN2, EPN1, ESRRA, GTF3C4, HSP90AB1, KCNH8, MOBP, PKP1, PTEN, ROCK1, SENP3, SOS1, SP8, TPST2

Column: 427_2023_709_MOESM4_ESM.xlsx-KLF4_Targets_Enrichment-Unnamed_203
Caption: goal, we first performed enrichment analyses on the lists of the known targets of **4**  Supplemental data file 4. GO analyses of TFs KLF4, MITF, NR3C1, and SOX2. (XLSX 2673 kb)
Genes (19): ALYREF, CHD9, COL4A5, CSPG4, CTPS1, DOCK1, EEF1A1, ETFB, FKBP5, GOT2, GTF3C5, HMGA1, HSPB8, NUP50, ROCK2, SRC, UBB, USP2, UTP18

Column: 427_2023_709_MOESM4_ESM.xlsx-KLF4_Targets_Enrichment-Unnamed_204
Caption: goal, we first performed enrichment analyses on the lists of the known targets of **4**  Supplemental data file 4. GO analyses of TFs KLF4, MITF, NR3C1, and SOX2. (XLSX 2673 kb)
Genes (19): AKT1S1, CABIN1, CDC73, CPSF3, FAM91A1, GNB2, GTF3C6, HSPB8, ITGB3BP, MNAT1, NOTCH2, OLIG2, RAB31, SRC, SRD5A3, UBC, UTRN, VPS4A, YWHAZ

Column: 427_2023_709_MOESM4_ESM.xlsx-KLF4_Targets_Enrichment-Unnamed_205
Caption: goal, we first performed enrichment analyses on the lists of the known targets of **4**  Supplemental data file 4. GO analyses of TFs KLF4, MITF, NR3C1, and SOX2. (XLSX 2673 kb)
Genes (19): ADAMTS4, AJUBA, ATP6V1B2, AURKB, B3GALT4, CABIN1, COX19, GTF2F1, LMNB1, LSM1, NUP50, POLG2, PTP4A1, RAB5A, ROCK1, SMYD2, SRC, UACA, UBE2N

Column: 427_2023_709_MOESM4_ESM.xlsx-KLF4_Targets_Enrichment-Unnamed_206
Caption: goal, we first performed enrichment analyses on the lists of the known targets of **4**  Supplemental data file 4. GO analyses of TFs KLF4, MITF, NR3C1, and SOX2. (XLSX 2673 kb)
Genes (19): ASNS, AURKB, CHMP2A, CNOT10, DGKZ, ELF1, ETF1, FZR1, LMNB1, NOTCH3, PPP6C, RAB35, RNF185, ROCK2, RPL7A, SHC3, SLC25A5, UHRF1, ZKSCAN3

Column: 427_2023_709_MOESM4_ESM.xlsx-KLF4_Targets_Enrichment-Unnamed_207
Caption: goal, we first performed enrichment analyses on the lists of the known targets of **4**  Supplemental data file 4. GO analyses of TFs KLF4, MITF, NR3C1, and SOX2. (XLSX 2673 kb)
Genes (18): ABL1, CDC42, EIF2S2, GTF2F2, HAUS8, LY6H, NFE2L2, NOTCH1, PHKB, RBM22, RNASEH2A, RPL7A, SIN3B, SOS1, SRC, SRSF1, TAB3, THRAP3

Column: 427_2023_709_MOESM4_ESM.xlsx-KLF4_Targets_Enrichment-Unnamed_208
Caption: goal, we first performed enrichment analyses on the lists of the known targets of **4**  Supplemental data file 4. GO analyses of TFs KLF4, MITF, NR3C1, and SOX2. (XLSX 2673 kb)
Genes (19): B3GALT6, CXXC1, DISP2, GNA13, IRF1, KMT2A, LSM4, LY6E, MNAT1, MRPL1, NOTCH1, NUP62, POLR2A, RAD9A, SIN3B, SLC25A4, TSEN34, UACA, ZNF426

Column: 427_2023_709_MOESM4_ESM.xlsx-KLF4_Targets_Enrichment-Unnamed_209
Caption: goal, we first performed enrichment analyses on the lists of the known targets of **4**  Supplemental data file 4. GO analyses of TFs KLF4, MITF, NR3C1, and SOX2. (XLSX 2673 kb)
Genes (19): AURKB, BLVRB, DDX5, EIF2S1, FZR1, GRSF1, H2BC15, ITGB1, KDM6B, KMT2A, NUP62, PMAIP1, POLDIP3, PSMD14, PYGO2, RBBP4, SUMO2, SYNJ2, U2AF1

Column: 427_2023_709_MOESM4_ESM.xlsx-KLF4_Targets_Enrichment-Unnamed_210
Caption: goal, we first performed enrichment analyses on the lists of the known targets of **4**  Supplemental data file 4. GO analyses of TFs KLF4, MITF, NR3C1, and SOX2. (XLSX 2673 kb)
Genes (19): CBFB, CDC42, CUL7, DNMT3B, G6PC3, GTF2A1, HSP90AA1, HSP90AB1, IRF5, KDM6B, LSM3, MLLT3, MTNR1A, PARD6B, POLD1, PRCC, PSMD14, RAB5A, SLC38A9

Column: 427_2023_709_MOESM4_ESM.xlsx-KLF4_Targets_Enrichment-Unnamed_211
Caption: goal, we first performed enrichment analyses on the lists of the known targets of **4**  Supplemental data file 4. GO analyses of TFs KLF4, MITF, NR3C1, and SOX2. (XLSX 2673 kb)
Genes (19): CBFB, COX14, CSPG5, EAPP, FZR1, GNA13, GPX1, H2BC14, HSP90AA1, LSM2, MAPKAPK3, NFE2L2, PARD6A, PMEPA1, POLR2D, RAB5B, SHC1, SRSF1, ST6GALNAC2

Column: 427_2023_709_MOESM4_ESM.xlsx-KLF4_Targets_Enrichment-Unnamed_212
Caption: goal, we first performed enrichment analyses on the lists of the known targets of **4**  Supplemental data file 4. GO analyses of TFs KLF4, MITF, NR3C1, and SOX2. (XLSX 2673 kb)
Genes (19): DLX5, E2F1, EIF5B, FZR1, GPX1, GTF2A2, IL6ST, ITGB1, NUP133, POLR2A, PSEN2, RAB5C, RPL36A, SH3BP1, SMAD7, SOS1, SP8, TRADD, ZNF664

Column: 427_2023_709_MOESM4_ESM.xlsx-KLF4_Targets_Enrichment-Unnamed_213
Caption: goal, we first performed enrichment analyses on the lists of the known targets of **4**  Supplemental data file 4. GO analyses of TFs KLF4, MITF, NR3C1, and SOX2. (XLSX 2673 kb)
Genes (19): CSPG4, DHPS, FKBP4, GAPDH, GLP1R, H2BC11, MAX, NR4A2, NUP133, PARD6B, POLR2E, PPP2R5B, PSEN1, PSMD14, PTEN, RBBP4, TFAP2A, TRA2B, U2AF1

Column: 427_2023_709_MOESM4_ESM.xlsx-KLF4_Targets_Enrichment-Unnamed_214
Caption: goal, we first performed enrichment analyses on the lists of the known targets of **4**  Supplemental data file 4. GO analyses of TFs KLF4, MITF, NR3C1, and SOX2. (XLSX 2673 kb)
Genes (19): APOA1, CSNK1G2, CUL3, DNMT3A, ESRRA, FOXO3, GSK3B, IRF9, NOTCH4, NR4A1, NXF1, PARD6A, PIK3CB, PPP2R5B, PTK2B, RBBP5, RBBP8, SERINC1, SRC

Column: 427_2023_709_MOESM4_ESM.xlsx-KLF4_Targets_Enrichment-Unnamed_215
Caption: goal, we first performed enrichment analyses on the lists of the known targets of **4**  Supplemental data file 4. GO analyses of TFs KLF4, MITF, NR3C1, and SOX2. (XLSX 2673 kb)
Genes (18): ACO2, APOA1, B4GALT5, CSK, EFNA5, FANCI, H2BC13, HSP90AB1, KLHL11, MAD1L1, NOP2, NUP43, POLR2A, POLR2D, RLBP1, RPL13A, SH3BP1, ZFP69

Column: 427_2023_709_MOESM4_ESM.xlsx-KLF4_Targets_Enrichment-Unnamed_216
Caption: goal, we first performed enrichment analyses on the lists of the known targets of **4**  Supplemental data file 4. GO analyses of TFs KLF4, MITF, NR3C1, and SOX2. (XLSX 2673 kb)
Genes (18): ADAMTS4, CACNA1H, CBX8, CNOT7, CXXC1, E2F1, E2F4, FKBP5, FOXO6, H2BC15, NUP43, OSBPL1A, PABPN1, RPL13A, RPS3A, ST6GALNAC2, TRA2B, UAP1

Column: 427_2023_709_MOESM4_ESM.xlsx-KLF4_Targets_Enrichment-Unnamed_217
Caption: goal, we first performed enrichment analyses on the lists of the known targets of **4**  Supplemental data file 4. GO analyses of TFs KLF4, MITF, NR3C1, and SOX2. (XLSX 2673 kb)
Genes (19): ADRB2, CCNA2, E2F5, FOXL2, FOXO3, NEUROD1, NFAT5, NOTCH2, POLR2E, PRKCSH, PTK2B, RPL36A, RPL7A, RPS3A, SERINC3, SMAD2, SP1, TRA2B, WASF2

Column: 427_2023_709_MOESM4_ESM.xlsx-KLF4_Targets_Enrichment-Unnamed_218
Caption: goal, we first performed enrichment analyses on the lists of the known targets of **4**  Supplemental data file 4. GO analyses of TFs KLF4, MITF, NR3C1, and SOX2. (XLSX 2673 kb)
Genes (19): CBL, CCNA2, CNOT2, CSK, DUSP10, EFNB2, FBXO44, H2BC14, IMPACT, KHDRBS1, KRABD3, POLR2D, POLR2I, PPP1R14A, RAB5A, RAD23A, RBBP8, TFAP2B, YWHAB

Column: 427_2023_709_MOESM4_ESM.xlsx-KLF4_Targets_Enrichment-Unnamed_219
Caption: goal, we first performed enrichment analyses on the lists of the known targets of **4**  Supplemental data file 4. GO analyses of TFs KLF4, MITF, NR3C1, and SOX2. (XLSX 2673 kb)
Genes (19): ADD1, AP1G1, FBXL18, IGF2BP1, IMPACT, NDRG1, NOTCH3, NUP160, NUP43, PCDH7, PSIP1, RTN4RL2, SAP18, SDCBP, SLC25A1, TFAP2C, TFDP2, USP15, ZNF655

Column: 427_2023_709_MOESM4_ESM.xlsx-KLF4_Targets_Enrichment-Unnamed_220
Caption: goal, we first performed enrichment analyses on the lists of the known targets of **4**  Supplemental data file 4. GO analyses of TFs KLF4, MITF, NR3C1, and SOX2. (XLSX 2673 kb)
Genes (19): CBX5, CDC42, DIDO1, DNMT3B, E2F4, EFNB3, LIMK1, MNAT1, MND1, POLR1A, POLR2E, RABGGTB, RALB, RPL7A, SHC3, SOCS2, SUPT6H, TFDP2, WASF2

Column: 427_2023_709_MOESM4_ESM.xlsx-KLF4_Targets_Enrichment-Unnamed_221
Caption: goal, we first performed enrichment analyses on the lists of the known targets of **4**  Supplemental data file 4. GO analyses of TFs KLF4, MITF, NR3C1, and SOX2. (XLSX 2673 kb)
Genes (18): CDC42BPB, CDK11B, CNOT8, E2F5, HSP90AB1, NUP50, PGM1, POLR1A, POLR2A, PPP1R14A, RANGAP1, RGS19, RNASEH2A, SMAD3, SOCS3, TYW1, UBB, YWHAQ

Column: 427_2023_709_MOESM4_ESM.xlsx-KLF4_Targets_Enrichment-Unnamed_222
Caption: goal, we first performed enrichment analyses on the lists of the known targets of **4**  Supplemental data file 4. GO analyses of TFs KLF4, MITF, NR3C1, and SOX2. (XLSX 2673 kb)
Genes (19): AKT1S1, AP1G1, BAIAP2, CCNB1, H2BC11, IGF2BP3, NCK1, NOTCH1, NUP50, PABPN1, PCDH7, POLR2I, PTEN, RAD23B, TGFB1, THRA, UBC, VCPIP1, WEE1

Column: 427_2023_709_MOESM4_ESM.xlsx-KLF4_Targets_Enrichment-Unnamed_223
Caption: goal, we first performed enrichment analyses on the lists of the known targets of **4**  Supplemental data file 4. GO analyses of TFs KLF4, MITF, NR3C1, and SOX2. (XLSX 2673 kb)
Genes (19): ABL1, ACTR3, AKT1S1, ATP6V1B2, BCL2L11, CBFB, CBX4, CHD9, DDOST, E2F7, ETFA, HSPE1, LIMK1, NUP43, NUP62, POLR2D, RAN, SRC, UBB

Column: 427_2023_709_MOESM4_ESM.xlsx-KLF4_Targets_Enrichment-Unnamed_224
Caption: goal, we first performed enrichment analyses on the lists of the known targets of **4**  Supplemental data file 4. GO analyses of TFs KLF4, MITF, NR3C1, and SOX2. (XLSX 2673 kb)
Genes (18): ABL2, ACTR2, AMDHD2, ATP6V1B2, BLVRB, BRPF3, CDC42BPB, E2F8, ETFB, FMNL1, HNRNPA1, IGF2BP1, MOBP, PLAG1, SARS2, SHC1, YWHAB, YWHAG

Column: 427_2023_709_MOESM4_ESM.xlsx-KLF4_Targets_Enrichment-Unnamed_225
Caption: goal, we first performed enrichment analyses on the lists of the known targets of **4**  Supplemental data file 4. GO analyses of TFs KLF4, MITF, NR3C1, and SOX2. (XLSX 2673 kb)
Genes (18): BAIAP2, BLVRB, CUL3, DDX21, ETF1, HSP90AA1, HSPB1, NCK1, PIK3CB, POLR1A, POLR2E, POLR2I, SSB, TPR, UBB, UBE2C, VIM, WNT1

Column: 427_2023_709_MOESM4_ESM.xlsx-KLF4_Targets_Enrichment-Unnamed_226
Caption: goal, we first performed enrichment analyses on the lists of the known targets of **4**  Supplemental data file 4. GO analyses of TFs KLF4, MITF, NR3C1, and SOX2. (XLSX 2673 kb)
Genes (18): ALAD, CAMK2B, CBX3, CSK, ETF1, HSPE1, MGA, MLLT3, NKX6-1, NOTCH4, NR2E1, RBMX, RFC4, SMNDC1, TMEM129, TRAF6, UBC, YWHAH

Column: 427_2023_709_MOESM4_ESM.xlsx-KLF4_Targets_Enrichment-Unnamed_227
Caption: goal, we first performed enrichment analyses on the lists of the known targets of **4**  Supplemental data file 4. GO analyses of TFs KLF4, MITF, NR3C1, and SOX2. (XLSX 2673 kb)
Genes (17): ACTR3, ARL2, BIRC5, CAMK2B, CAMK2D, CBL, CBX2, EIF4B, FMNL1, FYN, RPL7A, SMYD2, SRGAP2, TXNRD1, UBC, UGT1A1, YBX1

Column: 427_2023_709_MOESM4_ESM.xlsx-KLF4_Targets_Enrichment-Unnamed_228
Caption: goal, we first performed enrichment analyses on the lists of the known targets of **4**  Supplemental data file 4. GO analyses of TFs KLF4, MITF, NR3C1, and SOX2. (XLSX 2673 kb)
Genes (17): ACTR2, CAMK2D, CNOT10, DCTN2, DNAJB1, ETF1, FOXO6, GM2A, IGF2BP3, KLF4, NLRP3, NOP56, SEC61A1, SIGMAR1, SRGAP1, VIM, ZKSCAN3

Column: 427_2023_709_MOESM4_ESM.xlsx-KLF4_Targets_Enrichment-Unnamed_229
Caption: goal, we first performed enrichment analyses on the lists of the known targets of **4**  Supplemental data file 4. GO analyses of TFs KLF4, MITF, NR3C1, and SOX2. (XLSX 2673 kb)
Genes (17): ABL1, DCTN2, DCTN4, DNMT3A, DTL, HSP90AA1, ITPR3, MAPK9, NOP58, NUP43, PML, PTBP1, RBMX, RIPK1, SIN3B, SMAD7, WNT4

Column: 427_2023_709_MOESM4_ESM.xlsx-KLF4_Targets_Enrichment-Unnamed_230
Caption: goal, we first performed enrichment analyses on the lists of the known targets of **4**  Supplemental data file 4. GO analyses of TFs KLF4, MITF, NR3C1, and SOX2. (XLSX 2673 kb)
Genes (16): ACP6, CEBPG, CHSY1, DCTN4, GPR84, MTRF1L, NAE1, NR4A2, POLR2I, POLR3B, PPIL1, RPL7A, SMAD2, TBP, VPS37C, ZNF426

Column: 427_2023_709_MOESM4_ESM.xlsx-KLF4_Targets_Enrichment-Unnamed_231
Caption: goal, we first performed enrichment analyses on the lists of the known targets of **4**  Supplemental data file 4. GO analyses of TFs KLF4, MITF, NR3C1, and SOX2. (XLSX 2673 kb)
Genes (16): APOA1, CEBPG, CXXC1, DSE, FOXO3, HSPA8, LEPROTL1, MPDU1, NR4A1, NUP133, PMAIP1, SEC11A, SNRNP70, ST6GALNAC6, WTAP, ZNF616

Column: 427_2023_709_MOESM4_ESM.xlsx-KLF4_Targets_Enrichment-Unnamed_232
Caption: goal, we first performed enrichment analyses on the lists of the known targets of **4**  Supplemental data file 4. GO analyses of TFs KLF4, MITF, NR3C1, and SOX2. (XLSX 2673 kb)
Genes (16): BMP2, CXXC1, KLC1, MBTPS1, NCBP2, POLR2D, POLR3D, RAB1A, RPL13A, RPL36A, SLC38A9, SMAD3, SNAPC2, SUMO2, TFAP2A, U2SURP

Column: 427_2023_709_MOESM4_ESM.xlsx-KLF4_Targets_Enrichment-Unnamed_233
Caption: goal, we first performed enrichment analyses on the lists of the known targets of **4**  Supplemental data file 4. GO analyses of TFs KLF4, MITF, NR3C1, and SOX2. (XLSX 2673 kb)
Genes (16): ACP5, ADD1, ANKRD28, BAD, COX14, LIN7B, PNRC2, POLR3F, PTK2B, RPL36A, SIGMAR1, SNAPC3, TGFB1, UHRF2, VPS37A, ZFP69

Column: 427_2023_709_MOESM4_ESM.xlsx-KLF4_Targets_Enrichment-Unnamed_234
Caption: goal, we first performed enrichment analyses on the lists of the known targets of **4**  Supplemental data file 4. GO analyses of TFs KLF4, MITF, NR3C1, and SOX2. (XLSX 2673 kb)
Genes (16): ADD1, CBX8, CNOT7, FYN, MSN, NUP62, PGM2, POLR3G, RAP1B, RNF2, TAF10, TSLIG3B, TULP4, VPS37B, VPS37C, ZNF664

Column: 427_2023_709_MOESM4_ESM.xlsx-KLF4_Targets_Enrichment-Unnamed_235
Caption: goal, we first performed enrichment analyses on the lists of the known targets of **4**  Supplemental data file 4. GO analyses of TFs KLF4, MITF, NR3C1, and SOX2. (XLSX 2673 kb)
Genes (16): BMP4, CDK5, CXXC1, DNAJB1, E2F4, KLF4, POLR3H, PPIL3, PRKG2, RANGAP1, RNF2, RPL13A, SMAD2, SOCS3, TFAP2A, TGIF1

Column: 427_2023_709_MOESM4_ESM.xlsx-KLF4_Targets_Enrichment-Unnamed_236
Caption: goal, we first performed enrichment analyses on the lists of the known targets of **4**  Supplemental data file 4. GO analyses of TFs KLF4, MITF, NR3C1, and SOX2. (XLSX 2673 kb)
Genes (16): DDOST, DNAJB1, EFNA1, EIF5B, ESRRA, GDNF, HDAC10, KLC4, MAPK9, NOP56, PGLS, RPL36A, SPRY2, TFAP2B, TRMT61A, VPS37A

Column: 427_2023_709_MOESM4_ESM.xlsx-KLF4_Targets_Enrichment-Unnamed_237
Caption: goal, we first performed enrichment analyses on the lists of the known targets of **4**  Supplemental data file 4. GO analyses of TFs KLF4, MITF, NR3C1, and SOX2. (XLSX 2673 kb)
Genes (16): CDK4, FANCI, FOXK1, FZR1, HSPA8, KRAS, MAPK9, PPM1B, RBM38, RBMX, RCAN1, RPS3A, STIP1, TBP, UPP1, UXT

Column: 427_2023_709_MOESM4_ESM.xlsx-KLF4_Targets_Enrichment-Unnamed_238
Caption: goal, we first performed enrichment analyses on the lists of the known targets of **4**  Supplemental data file 4. GO analyses of TFs KLF4, MITF, NR3C1, and SOX2. (XLSX 2673 kb)
Genes (16): CBX8, EFNA3, FZR1, MAPK7, NOD2, PGM1, PORCN, RAN, RHEB, SOX2, SPAG9, SPRY1, TFAP2C, TFDP2, TGIF2, VPS37B

Column: 427_2023_709_MOESM4_ESM.xlsx-KLF4_Targets_Enrichment-Unnamed_239
Caption: goal, we first performed enrichment analyses on the lists of the known targets of **4**  Supplemental data file 4. GO analyses of TFs KLF4, MITF, NR3C1, and SOX2. (XLSX 2673 kb)
Genes (15): BAG4, CERS4, CNOT2, CXCL12, CYB5A, LGALS3, MAPK7, NUP133, POLR1A, RANGAP1, RBBP4, SMAD2, TAF6, TRAPPC1, TTL

Column: 427_2023_709_MOESM4_ESM.xlsx-KLF4_Targets_Enrichment-Unnamed_240
Caption: goal, we first performed enrichment analyses on the lists of the known targets of **4**  Supplemental data file 4. GO analyses of TFs KLF4, MITF, NR3C1, and SOX2. (XLSX 2673 kb)
Genes (15): ADSL, BCL2L11, CBX5, CDK2, DCAF17, E2F1, ESRP1, MAFB, NCBP2, RAN, RBBP4, TFAP2B, TRIM28, TXNRD1, YWHAZ

Column: 427_2023_709_MOESM4_ESM.xlsx-KLF4_Targets_Enrichment-Unnamed_241
Caption: goal, we first performed enrichment analyses on the lists of the known targets of **4**  Supplemental data file 4. GO analyses of TFs KLF4, MITF, NR3C1, and SOX2. (XLSX 2673 kb)
Genes (13): CDK1, DDOST, E2F1, HSP90AA1, IMMT, LIN28A, NUP43, PPP2R1A, RAB20, SMAD3, STK38, TFAP2C, TRAF6

Column: 427_2023_709_MOESM4_ESM.xlsx-KLF4_Targets_Enrichment-Unnamed_242
Caption: goal, we first performed enrichment analyses on the lists of the known targets of **4**  Supplemental data file 4. GO analyses of TFs KLF4, MITF, NR3C1, and SOX2. (XLSX 2673 kb)
Genes (14): BIRC6, CBX5, CDC27, CDK5, DVL2, GPX1, H2AX, IRF3, MBTPS1, NUP43, PDE4DIP, RBBP5, TGFB1, ZNF777

Column: 427_2023_709_MOESM4_ESM.xlsx-KLF4_Targets_Enrichment-Unnamed_243
Caption: goal, we first performed enrichment analyses on the lists of the known targets of **4**  Supplemental data file 4. GO analyses of TFs KLF4, MITF, NR3C1, and SOX2. (XLSX 2673 kb)
Genes (14): ABL1, CHEK1, CPSF6, DARS2, GDNF, MBTPS1, NUP50, P2RY2, SLC25A5, SP7, SUOX, TXNRD2, UBE2B, UGT1A1

Column: 427_2023_709_MOESM4_ESM.xlsx-KLF4_Targets_Enrichment-Unnamed_244
Caption: goal, we first performed enrichment analyses on the lists of the known targets of **4**  Supplemental data file 4. GO analyses of TFs KLF4, MITF, NR3C1, and SOX2. (XLSX 2673 kb)
Genes (14): ABL2, CBX4, GPX4, POU2F1, PTPRA, RAB23, RPL13A, SNRPD3, SOS1, TRAF6, TXNRD1, TXNRD2, USF2, ZNF655

Column: 427_2023_709_MOESM4_ESM.xlsx-KLF4_Targets_Enrichment-Unnamed_245
Caption: goal, we first performed enrichment analyses on the lists of the known targets of **4**  Supplemental data file 4. GO analyses of TFs KLF4, MITF, NR3C1, and SOX2. (XLSX 2673 kb)
Genes (14): APOA1, ATOX1, CDK4, KLF6, MNAT1, MYH9, RAB24, RPS3A, SLC25A4, SLC38A9, SMAD3, SOX9, TXNRD1, UBE2C

Column: 427_2023_709_MOESM4_ESM.xlsx-KLF4_Targets_Enrichment-Unnamed_246
Caption: goal, we first performed enrichment analyses on the lists of the known targets of **4**  Supplemental data file 4. GO analyses of TFs KLF4, MITF, NR3C1, and SOX2. (XLSX 2673 kb)
Genes (14): ATOX1, CNOT8, EIF4H, FMNL1, GFPT2, HDAC5, LHX2, MAN1B1, RPL13A, SKP2, SOD1, SRGAP2, TGFB1, YWHAZ

Column: 427_2023_709_MOESM4_ESM.xlsx-KLF4_Targets_Enrichment-Unnamed_247
Caption: goal, we first performed enrichment analyses on the lists of the known targets of **4**  Supplemental data file 4. GO analyses of TFs KLF4, MITF, NR3C1, and SOX2. (XLSX 2673 kb)
Genes (14): CBX4, CCS, CDK2, COX20, DDOST, EEF2KMT, GTF2A1, PLTP, PTPN6, SLC25A16, SLC25A5, SMARCC1, SOD1, TRAPPC4

Column: 427_2023_709_MOESM4_ESM.xlsx-KLF4_Targets_Enrichment-Unnamed_248
Caption: goal, we first performed enrichment analyses on the lists of the known targets of **4**  Supplemental data file 4. GO analyses of TFs KLF4, MITF, NR3C1, and SOX2. (XLSX 2673 kb)
Genes (14): CARM1, CBX2, CCS, CPSF1, FEM1C, GTF2A2, KRAS, PKM, PPM1A, PXMP2, RAD9A, RUNX1, SOS1, SRGAP1

Column: 427_2023_709_MOESM4_ESM.xlsx-KLF4_Targets_Enrichment-Unnamed_249
Caption: goal, we first performed enrichment analyses on the lists of the known targets of **4**  Supplemental data file 4. GO analyses of TFs KLF4, MITF, NR3C1, and SOX2. (XLSX 2673 kb)
Genes (14): BRPF3, CARM1, DCAF10, DNAJA2, GSK3B, KL, PLXNB1, ROCK1, RRM2B, SARS2, SLC25A4, SRD5A3, SRRM1, VIM

Column: 427_2023_709_MOESM4_ESM.xlsx-KLF4_Targets_Enrichment-Unnamed_250
Caption: goal, we first performed enrichment analyses on the lists of the known targets of **4**  Supplemental data file 4. GO analyses of TFs KLF4, MITF, NR3C1, and SOX2. (XLSX 2673 kb)
Genes (13): CHMP7, DNAJA2, KDM5B, LHX9, MOB1B, ROCK2, RRAGA, SEC11A, SLC25A19, SSBP1, TFDP2, TRAPPC5, UBE2C

Column: 427_2023_709_MOESM4_ESM.xlsx-KLF4_Targets_Enrichment-Unnamed_251
Caption: goal, we first performed enrichment analyses on the lists of the known targets of **4**  Supplemental data file 4. GO analyses of TFs KLF4, MITF, NR3C1, and SOX2. (XLSX 2673 kb)
Genes (11): CBX3, DOCK1, ITGB1, KLHL21, NSFL1C, POLR1A, SLC25A10, SRC, THRA, TP53, UGGT1

Column: 427_2023_709_MOESM4_ESM.xlsx-KLF4_Targets_Enrichment-Unnamed_252
Caption: goal, we first performed enrichment analyses on the lists of the known targets of **4**  Supplemental data file 4. GO analyses of TFs KLF4, MITF, NR3C1, and SOX2. (XLSX 2673 kb)
Genes (11): ALYREF, BCAT1, CHMP5, CXCL12, EIF4B, GSK3B, KLHL22, NUP50, VPS4B, YWHAB, ZFPM1

Column: 427_2023_709_MOESM4_ESM.xlsx-KLF4_Targets_Enrichment-Unnamed_253
Caption: goal, we first performed enrichment analyses on the lists of the known targets of **4**  Supplemental data file 4. GO analyses of TFs KLF4, MITF, NR3C1, and SOX2. (XLSX 2673 kb)
Genes (11): CBX2, CNTNAP1, FBXO30, GTF2A1, KCTD15, NOP56, POLR1D, PTEN, SLC25A11, STK24, VPS4A

Column: 427_2023_709_MOESM4_ESM.xlsx-KLF4_Targets_Enrichment-Unnamed_254
Caption: goal, we first performed enrichment analyses on the lists of the known targets of **4**  Supplemental data file 4. GO analyses of TFs KLF4, MITF, NR3C1, and SOX2. (XLSX 2673 kb)
Genes (11): CDK5, CERS1, CPSF3, DPY30, ETF1, FBXO31, FOXG1, GTF2A2, HSP90AB1, NOP58, RPL36A

Column: 427_2023_709_MOESM4_ESM.xlsx-KLF4_Targets_Enrichment-Unnamed_255
Caption: goal, we first performed enrichment analyses on the lists of the known targets of **4**  Supplemental data file 4. GO analyses of TFs KLF4, MITF, NR3C1, and SOX2. (XLSX 2673 kb)
Genes (11): BCAT2, CNOT10, CSTF3, FBXL19, H2BC15, KLHL20, NOD2, ONECUT3, PTPRA, ROCK1, SLC2A3

Column: 427_2023_709_MOESM4_ESM.xlsx-KLF4_Targets_Enrichment-Unnamed_256
Caption: goal, we first performed enrichment analyses on the lists of the known targets of **4**  Supplemental data file 4. GO analyses of TFs KLF4, MITF, NR3C1, and SOX2. (XLSX 2673 kb)
Genes (11): ADRM1, CDK4, CERS2, CHD9, CTR9, GTF2A1, LRP6, NR2E1, POU2F2, ROCK2, SMAD7

Column: 427_2023_709_MOESM4_ESM.xlsx-KLF4_Targets_Enrichment-Unnamed_257
Caption: goal, we first performed enrichment analyses on the lists of the known targets of **4**  Supplemental data file 4. GO analyses of TFs KLF4, MITF, NR3C1, and SOX2. (XLSX 2673 kb)
Genes (11): BMP4, BRIP1, CDC42, FBXL18, H2BC14, ONECUT1, RHEB, SLC25A13, SMAD7, SRC, YBX1

Column: 427_2023_709_MOESM4_ESM.xlsx-KLF4_Targets_Enrichment-Unnamed_258
Caption: goal, we first performed enrichment analyses on the lists of the known targets of **4**  Supplemental data file 4. GO analyses of TFs KLF4, MITF, NR3C1, and SOX2. (XLSX 2673 kb)
Genes (11): CDK2, FZR1, GTF2A2, KLF4, NFKBIA, NR4A2, NUAK1, PIDD1, PIK3CB, ST6GALNAC6, VPS4B

Column: 427_2023_709_MOESM4_ESM.xlsx-KLF4_Targets_Enrichment-Unnamed_259
Caption: goal, we first performed enrichment analyses on the lists of the known targets of **4**  Supplemental data file 4. GO analyses of TFs KLF4, MITF, NR3C1, and SOX2. (XLSX 2673 kb)
Genes (11): CDK1, FBXL14, GTF3C4, NDUFB7, NR4A1, NR4A2, POLR2A, RPL7A, VPS4A, YWHAQ, ZNF707

Column: 427_2023_709_MOESM4_ESM.xlsx-KLF4_Targets_Enrichment-Unnamed_260
Caption: goal, we first performed enrichment analyses on the lists of the known targets of **4**  Supplemental data file 4. GO analyses of TFs KLF4, MITF, NR3C1, and SOX2. (XLSX 2673 kb)
Genes (11): ACSS2, BMP2, COPS6, PLXNB1, PML, RBBP4, RPL36A, RRN3, SIN3B, ZIC3, ZNF704

Column: 427_2023_709_MOESM4_ESM.xlsx-KLF4_Targets_Enrichment-Unnamed_261
Caption: goal, we first performed enrichment analyses on the lists of the known targets of **4**  Supplemental data file 4. GO analyses of TFs KLF4, MITF, NR3C1, and SOX2. (XLSX 2673 kb)
Genes (11): ASXL1, CASP6, CNIH1, GTF3C5, HIVEP3, ITGB1, NCK2, NOD2, POLR2D, PPM1L, ZFP69

Column: 427_2023_709_MOESM4_ESM.xlsx-KLF4_Targets_Enrichment-Unnamed_262
Caption: goal, we first performed enrichment analyses on the lists of the known targets of **4**  Supplemental data file 4. GO analyses of TFs KLF4, MITF, NR3C1, and SOX2. (XLSX 2673 kb)
Genes (11): AMH, APOE, CBL, CNOT7, COPS5, E2F1, FLT1, H2BC11, MYBL2, NDUFB5, RAB10

Column: 427_2023_709_MOESM4_ESM.xlsx-KLF4_Targets_Enrichment-Unnamed_263
Caption: goal, we first performed enrichment analyses on the lists of the known targets of **4**  Supplemental data file 4. GO analyses of TFs KLF4, MITF, NR3C1, and SOX2. (XLSX 2673 kb)
Genes (11): BANP, CDC42, CDK5, H2BC13, HSP90AB1, NCK1, NDUFB4, NKX3-2, POLR2E, SP3, TSPAN15

Column: 427_2023_709_MOESM4_ESM.xlsx-KLF4_Targets_Enrichment-Unnamed_264
Caption: goal, we first performed enrichment analyses on the lists of the known targets of **4**  Supplemental data file 4. GO analyses of TFs KLF4, MITF, NR3C1, and SOX2. (XLSX 2673 kb)
Genes (11): ACTR3, FZR1, GDNF, RBBP8, RPL36A, SRSF1, SURF1, TADA3, TRADD, TSPAN14, YWHAG

Column: 427_2023_709_MOESM4_ESM.xlsx-KLF4_Targets_Enrichment-Unnamed_265
Caption: goal, we first performed enrichment analyses on the lists of the known targets of **4**  Supplemental data file 4. GO analyses of TFs KLF4, MITF, NR3C1, and SOX2. (XLSX 2673 kb)
Genes (11): ACTR2, CDK4, HSD17B14, NAGK, PABPN1, PTEN, RPL36A, SAP18, UBE2N, YES1, YWHAH

Column: 427_2023_709_MOESM4_ESM.xlsx-KLF4_Targets_Enrichment-Unnamed_266
Caption: goal, we first performed enrichment analyses on the lists of the known targets of **4**  Supplemental data file 4. GO analyses of TFs KLF4, MITF, NR3C1, and SOX2. (XLSX 2673 kb)
Genes (11): CDK1, EIF3I, FYN, HSD17B11, HSP90AA1, INTS3, POLR2A, RHEB, TGIF1, TRH, U2AF1

Column: 427_2023_709_MOESM4_ESM.xlsx-KLF4_Targets_Enrichment-Unnamed_267
Caption: goal, we first performed enrichment analyses on the lists of the known targets of **4**  Supplemental data file 4. GO analyses of TFs KLF4, MITF, NR3C1, and SOX2. (XLSX 2673 kb)
Genes (11): CNOT2, COPS8, CSK, NCBP2, NXF1, OCLN, PIK3CB, RAB12, RBBP4, SLC25A27, TBP

Column: 427_2023_709_MOESM4_ESM.xlsx-KLF4_Targets_Enrichment-Unnamed_268
Caption: goal, we first performed enrichment analyses on the lists of the known targets of **4**  Supplemental data file 4. GO analyses of TFs KLF4, MITF, NR3C1, and SOX2. (XLSX 2673 kb)
Genes (11): ARTN, CDC73, CDK2, EIF3J, ITGA2, PABPN1, POLR2D, POLR2I, SAE1, SRR, TGIF2

Column: 427_2023_709_MOESM4_ESM.xlsx-KLF4_Targets_Enrichment-Unnamed_269
Caption: goal, we first performed enrichment analyses on the lists of the known targets of **4**  Supplemental data file 4. GO analyses of TFs KLF4, MITF, NR3C1, and SOX2. (XLSX 2673 kb)
Genes (11): ASXL2, CDC16, CDK1, D2HGDH, FCGR1A, MVB12A, OGT, POLR2A, PTBP1, RFC4, RPL13A

Column: 427_2023_709_MOESM4_ESM.xlsx-KLF4_Targets_Enrichment-Unnamed_270
Caption: goal, we first performed enrichment analyses on the lists of the known targets of **4**  Supplemental data file 4. GO analyses of TFs KLF4, MITF, NR3C1, and SOX2. (XLSX 2673 kb)
Genes (11): APAF1, CALM1, CNIH3, DUSP10, FOXL2, MGAT4B, NABP1, POLR2D, POLR2E, SLC36A4, WASF2
